Paper: PMC10223244
Source: Rummagene, which extracts columns of genes from supplementary tables. Genes are given as human symbols even where the study used another organism, and not in the table's order.

Column: pharmaceuticals-16-00731.nxml--Target
Caption: the high activity level (see Section 4.5 in Materials and Methods) are shown in **Table 2**  Consensus analysis data of the sensitivity of neurons of the best neural networks, reflecting the dependence of high anxiolytic activity of chemical compounds structurally similar to 15 studied heterocyclic chemotypes on their docking energies in 17 sites of 14 relevant biotargetsADRA1AADRA1BADRA2AADRA2BAGTR1GABA-A-GABAGABA-A-BenzHTR1AHTR2A-SpecHTR2A-AlloHTR4HTR7MTNR1AMTNR1BNMDA-GlutNMDA-CaSLC18A2
Genes (11): ADRA1A ADRA1B ADRA2A ADRA2B AGTR1 HTR1A HTR4 HTR7 MTNR1A MTNR1B SLC18A2
